Paper: PMC11874911
Source: Rummagene, which extracts columns of genes from supplementary tables. Genes are given as human symbols even where the study used another organism, and not in the table's order.

Column: ACEL-24-e14341-s006.xlsx-Supplementary_Table_2_CS-B-Unnamed_16
Genes (1382): ABCC8, ABCG1, ABCG5, ABCG8, ABHD1, ABLIM2, ABTB3, ACAN, ACOXL, ACSL6, ACSM4, ACTA1, ACTL6B, ACTN2, ADAM8, ADAMTS18, ADAMTS9, ADAP1, ADCY1, ADCY4, ADCY5, ADGRA1, ADGRB1, ADGRG3, ADGRG5, ADGRG7, ADGRV1, ADIPOQ, ADORA1, ADORA2A, ADRA1A, ADRA2B, ADRB1, ADRB3, AFAP1L2, AGAP2, AGXT, ALDH3B2, ALDH5A1, ALK, ALKAL1, ALOX12B, ALOX15, ALOX15B, ALOX5, ALPI, ALPL, ALX4, AMBP, AMER2, AMN, ANK1, ANKK1, ANKRD18A, ANKRD18B, ANKRD34B, ANKRD34C, ANKRD6, ANKRD60, ANKS1B, ANKS4B, ANO1, ANO2, APC2, APOBEC3A, APOBEC3A_B, APOBEC3H, APOE, AQP2, AQP6, AR, ARHGAP27, ARHGAP45, ARHGAP9, ARHGDIG, ARHGEF15, ARHGEF16, ARHGEF4, ARID3C, ARK2C, ARPP21, ART1, ARVCF, ARX, ASB10, ASB18, ASCL4, ASIC4, ASTL, ASTN1, ASZ1, ATP1B2, ATP2A3, ATP2C2, ATP6V1C2, ATP8A2, AVP, AVPR1A, AZGP1, B3GALT5, B3GNT3, B3GNT4, BAIAP3, BANF2, BARHL1, BARHL2, BARX1, BARX2, BCAN, BCL11B, BEGAIN, BEND4, BHLHE22, BICDL1, BICDL2, BMP10, BMP7, BNIP5, BPIFC, BRINP2, BSND, BSPRY, BSX, BTK, C10orf90, C13orf42, C14orf180, C14orf39, C16orf54, C16orf89, C16orf96, C19orf38, C1QL2, C1QTNF4, C1QTNF7, C1orf115, C1orf167, C1orf198, C2orf72, C9orf152, C9orf57, CA8, CABP1, CABP7, CACNA1D, CACNA1E, CACNA1H, CACNA2D2, CACNA2D4, CACNG1, CACNG2, CACNG4, CACNG7, CACNG8, CADM2, CADM3, CADPS, CALCA, CALCR, CAMK2N2, CAMKV, CAPN14, CARD14, CASKIN1, CATSPER4, CATSPERZ, CBFA2T3, CBLN1, CCDC120, CCDC158, CCDC177, CCDC183, CCDC27, CCDC3, CCDC39, CCDC88C, CCDC92B, CCK, CCND2, CCNJL, CCR3, CCR5, CCR7, CCRL2, CD177, CD1D, CD200, CD24, CD300LG, CD3E, CD3G, CD6, CD8A, CD93, CDH1, CDH20, CDH3, CDH4, CDH6, CDH8, CDHR1, CDK18, CDK5R2, CDX2, CEACAM21, CEACAM3, CELF2, CELF3, CELF4, CEP290, CERS1, CERS4, CFAP100, CFAP276, CFAP65, CFAP73, CFAP74, CFAP92, CFAP95, CFTR, CHAT, CHGA, CHIT1, CHMP4C, CHN2, CHP2, CHRNA2, CHRNA3, CHRNB2, CHRND, CHST1, CHST15, CHST8, CIB4, CIDEA, CIITA, CILP2, CIMIP1, CIMIP2C, CIMIP4, CKM, CLDN10, CLDN5, CLDN9, CLEC10A, CLEC4C, CLEC4E, CLEC4F, CLEC4G, CLEC4M, CLIC5, CLPSL2, CLRN1, CLRN2, CMTM5, CMTM8, CNFN, CNGB1, CNKSR2, CNMD, CNPY1, CNR2, CNTFR, CNTN2, CNTN5, COBL, COCH, COL20A1, COL2A1, COL4A5, COL4A6, COL6A5, COL9A1, COX4I2, CPAMD8, CPLX2, CPLX3, CPN1, CPNE4, CPNE9, CPVL, CPXM1, CR1, CRABP1, CRB3, CRHR1, CRHR2, CRMP1, CRTAC1, CRX, CRYBG2, CRYGN, CSF3R, CST11, CST9, CTNNA2, CTRC, CTSH, CTTNBP2, CUX2, CX3CL1, CXCL10, CXCL14, CXCL9, CXCR1, CXCR2, CYP19A1, CYP1A1, CYP24A1, CYP26A1, CYP26C1, CYP2J2, CYP4F22, DAB1, DACH1, DAPK1, DBH, DBX1, DCANP1, DCD, DCDC2, DCHS2, DDC, DDN, DDX25, DEFB132, DEFB135, DEGS2, DGAT2, DGKG, DGKK, DGKZ, DHH, DHRS9, DIO3, DIPK1B, DIPK1C, DLEC1, DLG3, DLGAP2, DLGAP3, DLGAP4, DLK1, DLL3, DLL4, DLX3, DLX4, DLX5, DLX6, DMBT1, DMRT1, DMRT3, DMRTA2, DMTN, DNAAF3, DNAH11, DNAH8, DNAJA4, DNAJC22, DNAJC5G, DOC2A, DOK5, DPEP1, DPPA3, DPPA4, DPYSL5, DRAXIN, DRC11L, DRC5, DSC3, DSCAML1, DUOX1, DUOX2, DUOXA1, DUOXA2, DUSP26, DUSP9, DYDC1, DYDC2, DYRK4, DYSF, EBF2, ECEL1, EDAR, EFCC1, EFNA1, EFNA2, EFNB3, EGFL7, EGFLAM, EGLN3, EGR4, EIF4E1B, ELAPOR1, ELMOD1, EMX1, ENTREP1, EPB41L4A, EPB42, EPHA10, EPHA7, EPHA8, EPHB6, EPHX2, EPHX3, EPN3, EPO, EPS8L1, ERC2, ERICH2, ERICH6B, ERN2, ESAM, ESPN, ESRP1, ESRRG, ESX1, EVPLL, EVX1, EVX2, EXOC3L2, EYA1, EYA2, EYA4, F11R, F12, FA2H, FAAH, FABP7, FADS6, FAM110D, FAM163A, FAM184B, FAM187B, FAM241B, FAM3B, FAM3D, FAM47E, FAM47E-STBD1, FBN3, FBP2, FBXL16, FBXL2, FBXO16, FBXO39, FBXO41, FCAMR, FCN1, FCN2, FEV, FEZF2, FFAR2, FFAR4, FGD3, FGF11, FGF14, FGF17, FGF19, FGF3, FGF4, FGF6, FGF8, FGF9, FGFBP1, FGFR2, FIGLA, FIGNL2, FIMP1, FLT3, FLT4, FLVCR2, FNDC5, FOXA2, FOXG1, FOXI3, FOXN4, FOXQ1, FOXR1, FREM2, FRMPD1, FSTL4, FUCA1, FXYD6, FXYD6-FXYD2, GABRA4, GABRB1, GABRD, GAD1, GAD2, GALNT14, GALR1, GALR2, GAPDHS, GAS2L2, GASK1A, GAST, GATA3, GATA4, GATA5, GBX1, GCGR, GCKR, GCM2, GCNT2, GDA, GDF1, GFI1B, GFRA2, GFRA3, GFY, GHRH, GHSR, GJB3, GJB6, GJD2, GLB1L3, GLDC, GLP1R, GNAL, GNAS, GNAT1, GNG7, GOLGA7B, GPM6A, GPM6B, GPR12, GPR149, GPR158, GPR20, GPR37L1, GPR4, GPR6, GPR83, GPRIN3, GPX6, GREB1, GRHL3, GRID2, GRIK1, GRIK5, GRIN2B, GRIN2C, GRIP1, GRM4, GRP, GSG1L, GUCA2A, H2BW1, HAND2, HAP1, HAPLN2, HAPLN4, HCK, HCN4, HEMGN, HES2, HHIPL1, HLA-B, HLA-DOA, HLA-DPA1, HLA-G, HLF, HMGCLL1, HMGCS2, HMX2, HNF1A, HNF1B, HNF4A, HOOK1, HOXC11, HOXC13, HOXD10, HOXD11, HPCAL4, HPSE, HR, HRH3, HS3ST6, HS6ST2, HS6ST3, HTR2C, HTR3A, HTR4, ICA1, ICAM5, IFNK, IFNL4, IGDCC3, IGF2, IGFBPL1, IGFL3, IGLL1, IGSF11, IGSF9B, IKZF1, IKZF3, IL10RA, IL12RB1, IL17REL, IL22RA2, IL25, IL27, IL38, INAVA, INSM2, IQSEC1, IQSEC3, IQUB, IRAG2, IRF4, IRF5, IRF8, IRX4, ITGA9, ITGAL, ITGB4, ITIH1, ITIH3, ITIH6, ITPRID1, JAG2, JAKMIP1, JPH3, KANK1, KBTBD12, KCNA1, KCNA2, KCNA3, KCNA6, KCNA7, KCNB2, KCNC2, KCNC3, KCNH2, KCNH4, KCNH8, KCNIP1, KCNJ12, KCNJ4, KCNK10, KCNK16, KCNK17, KCNK3, KCNK5, KCNN1, KCNN2, KCNN3, KCNQ1, KCNQ4, KCNS1, KCP, KDF1, KIF19, KLF8, KLHDC8A, KLHL14, KLK4, KNCN, KRT1, KRT18, KRT222, KRT24, KRT25, KRT26, KRT27, KRT4, KRT74, KRT76, KRT78, KRT8, KRT83, KRT9, LALBA, LAMA5, LAMP5, LBHD2, LBP, LCK, LCN6, LDLRAD1, LEMD1, LGI3, LGR6, LHFPL3, LHX5, LHX6, LHX8, LHX9, LILRB5, LIMCH1, LIN28A, LIN28B, LINGO1, LINGO4, LIPG, LMNTD2, LMO1, LMO2, LMX1A, LONRF2, LPAR3, LPIN1, LPL, LPO, LRAT, LRCOL1, LRFN1, LRFN2, LRP2, LRRC10B, LRRC3, LRRC7, LRRC9, LRRN2, LRRN4, LRRTM1, LRTM2, LSP1, LSR, LTF, LY6H, LYPD6B, MACF1, MAD2L2, MADCAM1, MAG, MAL, MAMDC2, MAOB, MAP3K9, MAPK4, MAPK8IP1, MAPT, MARCHF11, MAST1, MAST3, MAST4, MATK, MCF2L, MCF2L2, MCTP1, MDFI, MEFV, MEIOB, MEIOC, MGAT4D, MLC1, MMD2, MMP9, MNX1, MOB3B, MOG, MOGAT2, MOGAT3, MOV10L1, MPP2, MPPED1, MPPED2, MPZL2, MPZL3, MRGPRE, MRGPRX2, MROH5, MTNR1A, MUC12, MUCL3, MYADML2, MYCN, MYH11, MYH14, MYL10, MYMK, MYO3A, MYO5B, MYOD1, MYOG, MYOM2, MYT1, NANOG, NAT16, NCCRP1, NCKAP1L, NCMAP, NDRG4, NEFL, NEFM, NELL1, NELL2, NEUROD1, NEUROD2, NFE2L3, NHLH2, NKAIN2, NKAIN4, NKD2, NKX1-2, NKX2-1, NKX2-2, NKX2-3, NKX2-5, NKX6-3, NMRK2, NMU, NODAL, NOTCH4, NPAS4, NPFFR1, NPFFR2, NPHS1, NPHS2, NPPC, NPY, NPY1R, NPY2R, NPY5R, NR2E1, NR5A2, NRG1, NSG1, NT5C1A, NTM, NTRK2, NTRK3, NTSR1, NTSR2, NUP210, NXNL1, NXPH2, NXPH4, OBP2B, OGDHL, OLFM1, OLIG1, OLIG2, OLIG3, ONECUT1, ONECUT3, OPALIN, OPN1LW, OPRD1, OSBP2, OTOA, OTOF, OTOP1, OTOP2, OTOP3, OTP, OTX2, OVOL1, OVOL2, OXGR1, P2RX2, P2RX5, P2RY2, PABPC3, PABPN1L, PACSIN1, PADI2, PADI3, PADI6, PAK3, PAK5, PAK6, PALM3, PARM1, PAX2, PAX5, PAX6, PAX7, PAX9, PCDH1, PCDH10, PCDH17, PCDH19, PCDH7, PCDH8, PCDHAC1, PCDHB2, PCDHB7, PCDHGA5, PCK1, PCP4L1, PCSK2, PCSK6, PDE1C, PDE2A, PDE4A, PDE4C, PDE4D, PDE6B, PDE6C, PDE8B, PDE9A, PDGFB, PDIA6, PDLIM3, PDX1, PDYN, PDZD2, PDZD4, PDZRN4, PENK, PGF, PGR, PHACTR1, PHOX2A, PHOX2B, PHYHIPL, PIP5K1B, PIPOX, PIWIL3, PKD2L1, PKHD1L1, PKIB, PLA2G2A, PLA2G2D, PLA2G4D, PLA2G4E, PLA2G7, PLAAT5, PLCB2, PLCG2, PLCH2, PLD5, PLEKHA6, PLEKHD1, PLEKHG5, PLEKHG6, PLK5, PLPP2, PLXDC2, PNMA3, PNMA6F, PNMT, PNOC, PODXL2, POMC, POU2AF2, POU2F3, POU3F1, POU3F3, POU4F1, POU4F2, POU6F2, PPDPFL, PPP1R14A, PPP1R16B, PPP1R1B, PPP2R2B, PRDM12, PRDM13, PRDM14, PRDM6, PREX2, PRKCB, PRKCH, PRKCQ, PRKCZ, PRLHR, PRMT8, PRODH, PROK1, PROK2, PROKR1, PROM1, PRPH, PRR23E, PRR36, PRRT4, PRSS1, PRSS21, PRSS33, PRSS36, PRSS41, PRSS54, PRSS56, PRSS57, PRTN3, PSD, PTGER1, PTH2R, PTPN3, PTPN5, PTPRN, PTPRO, PVALB, RAB11FIP4, RAB37, RAB39A, RAB3C, RAI2, RAMP1, RAMP3, RAP1GAP, RARB, RARRES2, RASAL3, RASGEF1A, RASGEF1C, RASGRF1, RASSF7, RAX, RBBP8NL, RBP4, RBP7, RDH13, RDH16, REEP1, REM1, RESP18, RET, RFPL1, RFX4, RFX6, RGMA, RGR, RGS22, RGS3, RGS6, RGS7, RGS7BP, RHCG, RHOV, RIC3, RIMKLA, RIMS4, RIPK3, RND1, RNF220, RNF223, RNF39, ROBO2, ROBO3, ROPN1, RORB, RORC, RPS6KA2, RSPH1, RSPO1, RSPO2, RSPO4, RTBDN, RTN1, RTN4R, RTN4RL2, RUFY4, RXFP3, RXRG, RYR1, RYR3, S100A7, S100B, SAA2, SAA2-SAA4, SACK1F, SACK1H, SALL2, SALL3, SBSPON, SCAND3, SCARA5, SCGB1D4, SCGB3A2, SCGN, SCML4, SCN2B, SCN4B, SCNN1B, SCNN1G, SCRG1, SCRT1, SCRT2, SDR16C5, SDR42E1, SDR9C7, SEC14L3, SEC14L4, SEC14L6, SELE, SEMA5B, SEMA6A, SEMA6D, SEMG2, SEPTIN3, SERTM1, SEZ6, SFMBT2, SGPP2, SH2D3C, SHD, SHH, SHISA3, SHISA9, SHISAL2B, SHROOM2, SHTN1, SIAH3, SIDT1, SIM2, SIRPB2, SIX3, SIX6, SKOR1, SKOR2, SLC12A5, SLC13A5, SLC16A10, SLC17A6, SLC18A1, SLC18A2, SLC19A1, SLC1A6, SLC22A16, SLC22A31, SLC22A7, SLC24A4, SLC25A48, SLC26A5, SLC27A6, SLC29A4, SLC30A10, SLC30A3, SLC30A8, SLC32A1, SLC34A1, SLC34A2, SLC35F1, SLC35F3, SLC37A1, SLC38A3, SLC38A8, SLC47A1, SLC5A1, SLC5A2, SLC60A1, SLC6A1, SLC6A12, SLC6A13, SLC6A16, SLC6A17, SLC6A3, SLC6A5, SLC6A7, SLC7A2, SLC7A3, SLC8A2, SLC8A3, SLC9A3, SLCO2A1, SLCO2B1, SLCO4A1, SLCO6A1, SLFN13, SLFN14, SLIT1, SLITRK3, SLPI, SLURP2, SMIM1, SMIM10L2A, SMIM24, SMOC1, SMTNL2, SNAI3, SNCB, SNX10, SORCS3, SOX1, SOX14, SOX2, SOX21, SOX3, SP6, SP7, SP8, SP9, SPATA22, SPATA3, SPATA31F3, SPIB, SPINK2, SPMAP2, SPMAP2L, SPNS2, SPNS3, SPO11, SPP2, SPTB, SPTBN2, SPTSSB, SRMS, SSTR3, SSTR5, ST8SIA4, ST8SIA5, STAC2, STMN4, STMND1, STOX2, STXBP5L, SULT1A1, SULT4A1, SUSD5, SV2B, SYBU, SYCP1, SYN2, SYN3, SYNDIG1L, SYNPR, SYT10, SYT13, SYT17, SYT2, SYT3, SYT5, SYT9, TAAR2, TAC1, TAC3, TAFA4, TAL1, TANGO2, TBR1, TBX1, TBX21, TBX4, TBXT, TCEAL5, TCEAL7, TCF15, TCF20, TCF21, TCF24, TCHH, TDRD5, TDRD9, TEKT1, TEX15, TFAP2B, TFAP2D, TFCP2L1, TFR2, TGM3, TGM5, TGM7, TINCR, TJP1, TJP3, TKTL1, TLCD3B, TLL1, TLR5, TLX3, TM4SF5, TMC2, TMC5, TMC6, TMC8, TMCC3, TMEM108, TMEM145, TMEM150B, TMEM151A, TMEM176A, TMEM176B, TMEM178B, TMEM179, TMEM200C, TMEM202, TMEM215, TMEM255A, TMEM31, TMEM45B, TMEM59L, TMEM61, TMEM63C, TMEM72, TMEM74, TMPRSS2, TMTC1, TNFRSF11A, TNFRSF13B, TNFSF11, TNK1, TNNI1, TNNT1, TNNT2, TOP1MT, TP73, TPD52, TPPP, TRH, TRIM29, TRIM31, TRIM36, TRIM40, TRIM54, TRIM63, TRIM67, TRIM71, TRIM72, TRPM2, TRPM3, TRPM6, TRPM8, TSPAN15, TSPAN33, TSPEAR, TTBK1, TTC12, TTC22, TTC9B, TTLL10, TTYH1, TULP1, TVP23A, UBE2QL1, UBXN10, UCN3, UCP1, UGT3A2, UGT8, UNC13A, UNC5A, UNC5C, UNCX, UPK3A, USH1G, USP44, USP6, VANGL2, VAV3, VGF, VIPR1, VLDLR, VRTN, VSIG1, VSIG2, VSTM2A, VSX1, VSX2, VTCN1, VWA2, VWA3B, VWA5B1, VWA5B2, WBP2NL, WDR86, WFDC1, WFDC5, WHRN, WIPF3, WNK2, WNT10B, WNT3, WNT3A, WNT7A, WSCD1, WT1, XAGE5, XCR1, XK, XKR7, YBX2, ZACN, ZBTB16, ZBTB45, ZBTB7C, ZCCHC12, ZDHHC11B, ZFR2, ZG16, ZG16B, ZNF232, ZNF385C, ZNF541, ZNF574, ZNF608, ZNF630, ZPBP2, ZSCAN10
